Paper: PMC11075261
Source: Rummagene, which extracts columns of genes from supplementary tables. Genes are given as human symbols even where the study used another organism, and not in the table's order.

Column: 13045_2024_Article_1546.nxml-Table_1-Type
Genes (19): ALKBH3, ALKBH5, FMR1, HNRNPA2B1, HNRNPC, METTL14, METTL16, METTL4, METTL5, PCIF1, PRRC2A, RBMX, WTAP, YTHDC1, YTHDC2, YTHDF2, YTHDF3, ZC3H13, ZCCHC4

Column: 13045_2024_Article_1546.nxml-Table_2-Type
Genes (17): ALKBH5, FTO, HNRNPA2B1, IGF2BP1, IGF2BP2, IGF2BP3, METTL14, METTL16, METTL3, METTL5, VIRMA, WTAP, YTHDC1, YTHDF1, YTHDF2, YTHDF3, ZCCHC4
